Paper: PMC11512219
Gene lists read by software from the paper's tables and supplementary files (Rummagene). Names were converted to human gene symbols, whatever the organism studied; row order is not kept.

Column: vetsci-11-00497.nxml-Table_1-Q_No
Genes (16): C3, C6, MAB21L3, C9, C7, CD80, NDUFA2, C5, DIO2, ENPP3, PLEKHM1, UBA7, ACKR2, CENPX, C4A, C2
